Paper: PMC11665561
Source: Rummagene, which extracts columns of genes from supplementary tables. Genes are given as human symbols even where the study used another organism, and not in the table's order.

Column: jciinsight-9-182700-s184.xlsx-Figure_5A-Unnamed_2
Genes (5): C2 C4A C5 C6 C7
